Paper: PMC7831136
Gene lists read by software from the paper's tables and supplementary files (Rummagene). Names were converted to human gene symbols, whatever the organism studied; row order is not kept.

Column: pharmaceuticals-14-00073.nxml--Formulations_1
Caption: ratio of the drug (telmisartan, TEL), polymer (Soluplus®, SOL), and alkalizer (sodium carbonate, SC) (**Table 4**)  Compositions of TEL-loaded solid dispersion (% w/w)F7F8F9F10F11F12
Genes (6): F12 F7 F11 F10 F9 F8
